Gene lists read by software from the paper's tables and supplementary files (Rummagene). Names were converted to human gene symbols, whatever the organism studied; row order is not kept.

Genes (1753): AAK1 ABCA10 ABCA13 ABCA5 ABCC2 ABCD1 ABHD4 ABHD6 ACAA2 ACAD11 ACADS ACADSB ACOX2 ACP2 ACP5 ACSL1 ACTA2 ACTB ACTG1 ACTR1A ACVR1C ACVRL1 ADAM28 ADAM32 ADAMTS10 ADAMTSL3 ADAP1 ADAP2 ADAT2 ADCK2 ADGRF3 ADGRG3 ADHFE1 ADM ADM5 ADPRH ADTRP AFF3 AFF4 AFG2B AFMID AGBL2 AGBL3 AGER AGPAT2 AGTRAP AHSA1 AIF1 AK1 AK4 AKAP6 AKAP9 AKIP1 AKR1C2 AKT3 ALAS1 ALAS2 ALDH1B1 ALDH4A1 ALDH9A1 ALDOA ALG1 ALG10 ALG10B ALG13 ALMS1 ALOX5AP ALPL ALS2CL AMN AMT AMY2B ANAPC11 ANKRD22 ANKRD26 ANKRD28 ANKRD36 ANKRD36B ANKRD36C ANKRD44 ANKZF1 ANO10 ANO9 ANTKMT ANXA2 ANXA3 ANXA5 ANXA6 ANXA8L1 AOAH AOC1 AP1G1 AP1G2 AP1S1 AP2S1 AP3M2 AP3S2 APBB1IP APLP2 APMAP APOBEC3A APOL1 AQP9 ARF4 ARG1 ARGFX ARHGAP12 ARHGAP33 ARHGAP5 ARID2 ARID3A ARL11 ARMC7 ARMCX4 ARPC1A ARPC1B ARPC4 ARPC5 ARPIN-AP3S2 ARSB ARSD ASAH2 ASF1B ASGR1 ASH1L ASIC3 ASPHD2 ASXL3 ATAT1 ATF3 ATF7IP2 ATG101 ATG2B ATM ATN1 ATOH8 ATOSA ATOSB ATP2C2 ATP5MC3 ATP5MF ATP6V0C ATP6V0D1 ATP6V0E1 ATP6V1E1 ATP6V1F ATP6V1H ATR AURKAIP1 B3GALT4 B3GNT8 B4GALT5 BAIAP2L2 BANF1 BANK1 BASP1 BATF BATF2 BBC3 BBIP1 BCKDK BCL2A1 BCL2L1 BCL2L13 BCLAF3 BHLHA15 BID BIRC3 BIRC5 BIVM BLOC1S1 BLVRB BMAL1 BMAL2 BMP8B BMX BOLA2 BORCS6 BPGM BPTF BRI3 BRWD1 BSG BST1 BST2 BTG2 BTLA BTNL8 C11orf98 C12orf42 C14orf119 C17orf58 C19orf38 C1GALT1C1 C1QC C1QTNF3 C1QTNF6 C1orf115 C20orf96 C2orf92 C4BPB C4orf36 C5AR1 C5AR2 C5orf24 C5orf63 C6orf47 C8orf44-SGK3 CA1 CA4 CACNA1F CACNA1I CALHM2 CALHM6 CALML6 CAMK4 CAMKK2 CAMP CANT1 CAP1 CAPG CAPRIN2 CARF CASD1 CASP7 CASR CAT CATSPER2 CAV1 CBLB CBX8 CCDC138 CCDC14 CCDC144A CCDC180 CCDC183 CCDC186 CCDC191 CCDC57 CCDC66 CCDC82 CCL3 CCN3 CCNA2 CCNB1 CCNB2 CCNL2 CCR1 CCR5 CCSER2 CD14 CD177 CD24 CD300C CD300LB CD300LF CD47 CD53 CD63 CD68 CD82 CD86 CDA CDC14A CDC20 CDC25A CDC45 CDCA5 CDCA8 CDH24 CDK1 CDK11A CDK2AP2 CDK5 CDK6 CEACAM1 CEACAM3 CEACAM8 CEBPA CEBPB CEBPD CEBPE CELSR1 CENATAC CENPA CENPT CENPW CEP112 CEP120 CEP126 CEP19 CEP192 CEP290 CEP43 CEP70 CEP85L CEP95 CERS2 CFAP410 CFAP44 CFAP69 CFAP70 CFD CFL1 CFP CHCHD2 CHD2 CHD7 CHD9 CHI3L1 CHIT1 CHMP2A CHMP5 CHP1 CHP2 CHPF CHST14 CHST15 CHSY1 CIART CINP CKAP4 CKLF CKS1B CKS2 CLDN10 CLDN23 CLEC2D CLIC1 CLTA CLTB CMPK2 CMTM2 CNKSR2 CNN2 CNP CNTNAP3 COA3 COA6 COL19A1 COLQ COMMD5 COMT COPE COPZ1 COQ10A COQ2 COQ5 CORO1B CORO1C COTL1 COX5A COX6A1 COX6B1 COX7A2L COX8A CPAMD8 CPNE2 CPNE3 CPPED1 CPSF6 CPT2 CRACDL CRADD CREBZF CRIP1 CRIPT CRISPLD2 CRLS1 CRYBB2 CRYGS CSF2RA CSK CSPP1 CST3 CSTA CSTB CTC1 CTNNA1 CTSA CTSB CTSD CTSV CUBN CXCL1 CXCL2 CXCL8 CXCR1 CXCR2 CYB5R5 CYFIP1 CYLD CYP2D6 CYP2D7 CYP2E1 CYP46A1 CYP4F3 CYP7B1 CYSTM1 D2HGDH DAAM2 DAP DAPK3 DCAF12 DCAF16 DCBLD2 DCUN1D4 DDHD1 DDT DDX17 DDX52 DEFA1B DEFA4 DENND11 DERPC DGAT2 DGCR2 DGKA DGKE DGKH DHRS4L2 DHRS7B DHRS9 DHX36 DIP2A DIP2C DISC1 DNAH1 DNAH10 DNAH2 DNAI4 DNAJC25-GNG10 DNAJC5 DNAL4 DNHD1 DNTTIP1 DOCK10 DOK1 DOP1A DPP4 DPY19L2 DRAM1 DTX3L DUSP1 DUSP18 DUSP23 DYNC1LI2 DYNC2H1 DYNLL1 DYSF DZANK1 E2F2 ECHDC2 EDN1 EDRF1 EEF1AKMT4 EEPD1 EFCAB7 EFHC1 EFHD2 EGFL8 EGR1 EHD1 EIF4A3 EIF4EBP1 EIF6 ELAVL1 ELK4 ELP1 EMC6 EME2 EML4 EML5 ENAH ENDOG ENGASE ENO1 ENO2 ENO3 ENOSF1 ENTPD4 EPHB2 EPHB3 ERFL ERMN ERO1B ERP27 ERV3-1 ETHE1 EVA1B EXOG EXOSC4 EXPH5 EYS F2RL1 FADD FADS3 FAM133B FAM153A FAM174A FAM184A FAM20A FAM20C FAM221B FAM229A FAM89A FAM89B FANCD2 FBP1 FBXL2 FBXO45 FBXO6 FCAR FCGR1A FCGR2A FCGR3B FCN1 FCRL1 FDFT1 FEM1A FEN1 FFAR1 FFAR2 FGR FHIP1A FHIT FIBP FKTN FLACC1 FLOT1 FLOT2 FNBP4 FOS FOXM1 FPR1 FPR2 FRA10AC1 FRAT1 FRAT2 FRK FRS3 FRYL FSBP FSIP2 FTH1 FTL FUBP1 FUS FXR2 FXYD6 FZD2 FZD5 G0S2 G2E3 G6PD GABARAP GAL3ST4 GALK1 GALNT14 GALNT2 GALT GAPDH GAS1 GBA1 GBGT1 GCC2 GCH1 GCSAML GET3 GGT7 GIMAP1-GIMAP5 GINS2 GIPR GK GK5 GLB1 GLB1L3 GLDC GLIPR2 GLMN GLMP GLRX GLT1D1 GLUL GM2A GNAI2 GNB2 GNB3 GNG10 GNG5 GNPDA1 GNRH1 GNS GOLGA6A GOLGA6L4 GOLGA6L9 GOLGA8A GOLGA8B GOLGA8O GOLGA8Q GOLGA8R GOLM1 GOLPH3 GORAB GPAT3 GPC2 GPKOW GPR135 GPR137B GPR160 GPR25 GPR27 GPR63 GPRASP1 GPRC5D GPX1 GRB2 GRK6 GRM2 GRN GRPEL2 GSAP GSDMB GSN GSR GSTM2 GSTO1 GSTO2 GYG1 H1-10 H2AC18 H2AC20 H2AX HAUS4 HAUS5 HAX1 HBB HBD HBQ1 HCAR2 HCAR3 HCCS HCK HDC HEATR1 HEBP1 HECTD1 HECTD2 HELB HELZ2 HHLA2 HIGD1A HIGD2A HK2 HMGCL HMOX1 HNRNPA1L2 HNRNPA3 HNRNPF HNRNPH1 HNRNPH3 HOMER3 HOOK1 HP HS1BP3 HSBP1 HSD17B10 HSD17B12 HSPA1B HSPA8 HTATIP2 HTN3 HTRA4 HYAL2 HYDIN ICA1L ICAM3 ICMT IDH1 IER2 IER3 IFI27L2 IFI30 IFI35 IFI6 IFIT1 IFIT2 IFIT3 IFITM2 IFNGR2 IFT172 IFT80 IFT81 IGLL5 IKZF2 IKZF5 IL10RB IL11RA IL18R1 IL18RAP IL1RN IL33R IL6ST IL9R ILK IMPA2 IMPG2 ING1 INKA2 INO80D INPP4B INPP5F INTS6L INTU IRF2 IRF2BPL IRF5 IRF7 ISCA2 ISG15 ISL2 ISOC1 ITGB8 ITIH4 ITM2C ITPK1 ITPKC ITPR3 JCHAIN JMJD4 JOSD2 JPT1 JUNB KANTR KAT2A KAT6B KATNAL2 KCNA3 KCNAB3 KCNC4 KCNE3 KCNH8 KCNJ14 KCNJ15 KCNJ2 KCNK13 KCNN3 KDELR2 KDM3A KEAP1 KGD4 KHDC4 KIAA0513 KIAA0825 KIAA0930 KIAA2013 KIF20A KIF3A KIF3C KIFC2 KIZ KLF12 KLF8 KLHDC1 KLHL3 KMT2E KPNA5 KRABD5 KREMEN1 KRIT1 KRR1 KRT23 KRT72 KRT73 KRT8 L3MBTL1 LAMC3 LAMTOR2 LAPTM4A LASP1NB LAT2 LCN12 LCN2 LCP1 LDAF1 LDB3 LDHA LENG8 LGALS1 LIG1 LILRA2 LILRA5 LILRB3 LILRB4 LIMK1 LIMK2 LMAN2 LMLN LMNB1 LMO2 LMO7 LMTK1 LPCAT3 LPIN1 LRG1 LRMDA LRPAP1 LRRC25 LRRC39 LRRC4 LRRC74B LSM10 LSM8 LST1 LTAP1 LTBP3 LTBR LUC7L LUC7L2 LUC7L3 LY6G5B LY96 LYL1 LYN LYRM7 LYSMD2 LYSMD4 MACF1 MAK MANF MANSC1 MAP2K1 MAP4K5 MARCHF6 MAST4 MBTD1 MC1R MCEMP1 MCF2 MCM8 MCMBP MDC1 MDGA1 MDK MDM4 MDN1 MEA1 MED8 MEFV MEGF6 MEGF9 METAP1D METTL9 MFGE8 MFSD8 MGAM MGAT1 MGAT2 MGAT4A MGP MGST2 MICU1 MID1IP1 MIEN1 MIPOL1 MMP25 MMP8 MMS22L MORC4 MPDU1 MPHOSPH9 MPO MPST MPV17L MRNIP MRPL12 MRPL14 MRPL15 MRPL18 MRPL27 MRPL51 MRPL53 MRPS18A MRPS18B MRPS23 MRPS25 MRPS34 MRTFB MS4A1 MS4A2 MSH5 MSRA MSRB1 MSRB2 MT1F MTARC1 MTHFD2 MTHFS MTPAP MTR MTRF1 MTUS1 MTX1 MTX3 MUC20 MX1 MX2 MYBL1 MYD88 MYDGF MYEF2 MYH10 MYH3 MYL6 MYO19 MYOM1 N4BP2 NAA16 NAA25 NAA35 NADK NAGA NANS NATD1 NBEA NBPF3 NBPF9 NCF1 NCF2 NCF4 NCKAP5L NCMAP NCOA4 NDUFA12 NDUFA2 NDUFA8 NDUFB3 NDUFB6 NEB NECAP2 NECTIN1 NEIL1 NEK6 NEU1 NFAT5 NFE2 NFE2L1 NFIL3 NFKBIL1 NIBAN1 NIBAN2 NIM1K NINJ1 NINJ2 NIPSNAP3B NKAIN3 NKIRAS2 NKTR NLGN2 NLRP1 NLRX1 NME2 NMNAT3 NOC3L NOL4L NOL8 NOL9 NOP10 NOP58 NOPCHAP1 NOS1 NPC2 NPHP3 NPIPB3 NPIPB4 NPIPB5 NRBF2 NRBP2 NSDHL NSUN6 NTN5 NUAK2 NUBP1 NUCB1 NUDT2 NUMB NUP107 NUPR1 OAS1 OAS2 OASL OAZ1 OCEL1 ODAD1 ODF2L OFD1 OGA OGDH OGT OIP5 OLFM4 OPHN1 OPN3 OPRL1 OR10H1 OR10K1 OR1I1 OR2L2 OR2M3 OR2T12 OR4F17 OR52N4 ORAI3 ORMDL2 OSBPL7 OSTF1 OTUD1 OVGP1 OXCT2 OXNAD1 PABIR2 PABPC1L PACSIN2 PADI2 PAG1 PAK1 PAK4 PAN2 PANX2 PAOX PAPSS1 PAPSS2 PARP15 PARVB PATJ PAWR PBX4 PCBD1 PCBP1 PCDH9 PCED1A PCK2 PCMT1 PCNA PCNX2 PCOLCE PCSK7 PCTP PDCD4 PDE11A PDE3B PDE7A PDIA4 PDIA6 PDK1 PDZD11 PECAM1 PELO PEPD PEX1 PFDN6 PFKFB4 PFN1 PGAM1 PGD PGGHG PGK1 PGLS PGLYRP1 PGM1 PHC2 PHC3 PHF10 PHF23 PHF7 PHGDH PHOSPHO1 PIAS2 PIGL PIK3AP1 PIKFYVE PILRA PINK1 PIWIL2 PJVK PKM PLA2G6 PLAAT2 PLAG1 PLCG1 PLCL1 PLCXD1 PLEK PLEKHA1 PLEKHB2 PLEKHH2 PLIN3 PLIN4 PLOD1 PLP2 PLPBP PLSCR1 PLXDC1 PLXNA3 PMFBP1 PMVK PNISR PNMA3 PNN PNP PNPLA7 POC1A POLD3 POLE4 POLG2 POLR1H POLR3E POLR3K PON2 POP7 POR POU2F1 POU5F1B POU6F1 PPIB PPP1CA PPP1R11 PPP1R18 PPP1R3E PPP1R9A PPP2CB PPP2R1A PPWD1 PRCP PRDX1 PRDX2 PRDX3 PRDX4 PRDX5 PRKACA PRKAG1 PRKAR1A PRKCD PRMT2IP PRODH PROK2 PRPF38B PRPF39 PRR11 PRR13 PRRC2C PRRG4 PRRT2 PRSS53 PRTN3 PSAP PSAT1 PSEN1 PSENEN PSMB10 PSMB3 PSMB7 PSMB9 PSMD8 PSTK PTBP2 PTCH2 PTCHD1 PTGER3 PTGS2 PTPA PTTG1IP PUSL1 PYCARD PYCR1 PYCR2 PYM1 QPCT QSOX1 RAB1B RAB30 RAB31 RAB32 RAB3D RAB5B RAB5IF RAB6B RAB7A RAB8A RABAC1 RAC2 RACGAP1 RADX RALB RALBP1 RALGAPA1 RALGPS1 RALGPS2 RAMACL RAPGEF6 RASA2 RASSF2 RBAK RBM11 RBM25 RBM26 RBM43 RBM47 RBMS3 RCAN1 RCOR3 REC8 RETN RFC2 RFLNB RFX2 RFX3 RFX7 RFX8 RGL4 RGPD5 RGS19 RGS3 RGS5 RHOA RHOB RHOG RIC3 RILP RIMBP3C RIMKLB RIN2 RMP64 RNASE1 RNASE10 RNF122 RNF130 RNF135 RNF181 RNF185 RNF41 RNF5 RNMT RNPC3 RNPEP ROBO3 ROMO1 RPAIN RPAP2 RPH3AL RPL17-C18orf32 RPL26L1 RPN1 RPP25L RPS10-NUDT3 RPS6KA1 RRAGA RRAS RRM2 RRP15 RSKR RTCB RTF2 RTN3 RTN4 RUFY2 RXRA S100A10 S100A11 S100A12 S100A4 S100A6 S100A8 S100A9 S100P SAC3D1 SACK1F SALL4 SAMD12 SAP25 SAPCD1 SATB1 SBNO2 SC5D SCAF4 SCAI SCART1 SCD SCGB2B2 SCIMP SCML1 SCML4 SCN3A SCNN1D SDF2 SDF2L1 SDHAF1 SDHB SDHC SDHD SEC14L1 SEC23B SEC31B SEC61A2 SECISBP2 SECTM1 SELENOT SELPLG SEMA5A SENP7 SEPHS2 SEPSECS SERINC2 SERPINA1 SERPINB1 SETD6 SF3B5 SFI1 SFMBT1 SFPQ SH2B2 SH3BGRL3 SHISA5 SHMT2 SIGLEC11 SIGLEC5 SIGLEC7 SIRPA SKAP2 SLC14A1 SLC16A10 SLC16A3 SLC18A2 SLC19A1 SLC1A4 SLC1A6 SLC22A4 SLC25A1 SLC25A14 SLC25A20 SLC25A29 SLC25A35 SLC25A45 SLC2A11 SLC31A1 SLC31A2 SLC35A3 SLC35C1 SLC38A1 SLC38A11 SLC39A1 SLC39A10 SLC39A11 SLC45A4 SLC46A2 SLC4A1 SLC4A5 SLC4A7 SLC52A2 SLC7A6 SLFN12L SLPI SLX1B SMCO4 SMIM14 SNAPC2 SNAPIN SNRNP70 SNRPA1 SNRPG SNX11 SNX17 SNX18 SNX3 SOCS3 SOD2 SOWAHD SP140L SPATA6L SPCS2 SPDL1 SPEF2 SPG7 SPICE1 SPIN3 SPNS2 SPR SPRYD3 SPTSSA SQOR SREK1 SRGN SRRM2 SRSF10 SRSF11 SRXN1 SSNA1 ST20-MTHFS ST3GAL2 ST6GALNAC2 STAC3 STAG3 STAP1 STARD3NL STAT3 STAT4 STBD1 STIMATE-MUSTN1 STK40 STMN3 STOM STRBP STRC STXBP4 SUGP2 SUPT4H1 SUPV3L1 SYCP3 SYK SYN3 SYNE4 SYNGR2 SYNJ2BP SYT16 SYTL2 TAF12 TAF1C TAGLN2 TALDO1 TARBP1 TARDBP TARM1 TASOR2 TBC1D1 TBC1D2 TBC1D32 TBC1D4 TBXAS1 TCERG1 TCN1 TCTN1 TECPR2 TEKTIP1 TENM1 TENT4A TESC TFEB TFPI TGM3 THAP6 THOC1 TIMM22 TIMM8B TIMP1 TIMP2 TK1 TK2 TKT TLCD5 TLR8 TM9SF1 TMBIM6 TMC8 TMED1 TMED9 TMEM101 TMEM115 TMEM120A TMEM120B TMEM127 TMEM14C TMEM181 TMEM208 TMEM250 TMEM256 TMEM258 TMEM35B TMEM45A TMEM60 TMEM67 TMEM8B TMPRSS5 TMT1A TMT1B TNFAIP6 TNFRSF10C TNFRSF13C TNFRSF17 TNFRSF1A TNFRSF1B TNFRSF25 TNFRSF8 TNFSF12-TNFSF13 TNFSF13 TNIK TNNI2 TNNT1 TNNT3 TNRC6A TNRC6B TNS3 TOLLIP TOR1A TOR1B TOR3A TOR4A TP53I11 TPD52L2 TPH1 TPI1 TPM2 TPP2 TPPP3 TPX2 TRAF1 TRAF5 TRAFD1 TRAPPC1 TRAPPC5 TRAT1 TRDMT1 TRIM21 TRIM33 TRIM52 TRIM69 TRIM73 TRMT112 TRPC1 TRPM8 TSC1 TSEN34 TSG101 TSGA10 TSPO TSPYL2 TST TTC21B TTC3 TTC34 TTC39B TTI2 TTLL3 TTN TUBA1A TUBA1B TUBB TUBB4B TUBGCP5 TUSC2 TUT4 TWF2 TXK TXN TXN2 TXNDC12 TXNDC17 TXNDC5 TXNRD1 TYMP TYMS TYROBP TYW3 TYW5 U2AF1L4 UBAP1L UBE2E2 UBE2L6 UBE2R2 UBE2S UBN2 UBTD1 UNC45A UNC5CL UNC80 UQCC4 UQCR10 UQCR11 UQCRC1 UQCRQ USB1 USP18 USP36 USP43 USP45 USP53 USP6 USPL1 UTP15 UTP20 UVSSA VAMP5 VAMP8 VASP VDR VEGFA VMP1 VNN1 VPS13A VPS25 VPS37C VSIR VWA5A WARS1 WASF1 WBP1L WDR19 WDR27 WDR35 WDR75 WDR90 WIPI1 WRN YIPF1 YJEFN3 YTHDC1 YTHDC2 YWHAE YWHAG YWHAH ZBED1 ZBED5 ZBTB20 ZBTB25 ZBTB37 ZBTB40 ZBTB7B ZBTB8A ZC3H11D ZC3H6 ZC3H8 ZCCHC18 ZDBF2 ZDHHC11B ZDHHC12 ZDHHC15 ZDHHC23 ZEB1 ZFP14 ZFP2 ZFP36 ZFPM2 ZFX ZGRF1 ZKSCAN8 ZMAT1 ZMIZ2 ZMYM2 ZMYM6 ZMYND8 ZNF10 ZNF107 ZNF117 ZNF12 ZNF121 ZNF138 ZNF14 ZNF141 ZNF154 ZNF160 ZNF182 ZNF195 ZNF213 ZNF224 ZNF235 ZNF239 ZNF248 ZNF253 ZNF26 ZNF268 ZNF280C ZNF282 ZNF286A ZNF300 ZNF302 ZNF319 ZNF326 ZNF331 ZNF334 ZNF33A ZNF33B ZNF345 ZNF354C ZNF37A ZNF382 ZNF43 ZNF432 ZNF439 ZNF44 ZNF440 ZNF441 ZNF451 ZNF461 ZNF471 ZNF483 ZNF484 ZNF493 ZNF502 ZNF506 ZNF507 ZNF512B ZNF519 ZNF524 ZNF525 ZNF528 ZNF529 ZNF540 ZNF546 ZNF548 ZNF550 ZNF567 ZNF570 ZNF571 ZNF573 ZNF576 ZNF577 ZNF580 ZNF587B ZNF593 ZNF595 ZNF596 ZNF605 ZNF606 ZNF655 ZNF66 ZNF662 ZNF668 ZNF675 ZNF682 ZNF69 ZNF700 ZNF708 ZNF711 ZNF738 ZNF75A ZNF766 ZNF789 ZNF81 ZNF814 ZNF827 ZNF83 ZNF84 ZNF841 ZNF846 ZNF85 ZNF888 ZNF891 ZNF90 ZNF91 ZNHIT6 ZRANB2 ZSCAN30 ZSWIM5 ZYX
Column: 10020_2025_1148_MOESM5_ESM.xlsx-Table_S1-Unnamed_1

Genes (89): ACOX2 ACVRL1 ANXA5 ANXA6 APBB1IP APOL1 ARPC1B ARSB BASP1 BCL2A1 BST2 C17orf58 C1QC CALHM2 CD14 CD53 CD63 CD68 CFD CHIT1 COTL1 CPNE2 CRISPLD2 DAAM2 DOK1 DTX3L DYSF EFHD2 EGR1 EPHB2 EVA1B FAM20A FAM20C FCGR2A FLOT1 FLOT2 FTH1 FTL G0S2 GLIPR2 GNAI2 GOLM1 GPRC5D GSN HELZ2 IFI6 IFIT3 ING1 ISG15 LGALS1 LILRB4 LMO2 LYL1 LYN NCF4 NCKAP5L NFIL3 NIBAN1 OPRL1 PAPSS2 PLEK PPP1R18 PYCR1 RAB31 RAB32 RAB6B RAC2 RASSF2 RGS3 RNASE1 RNF122 RNF130 RRAS S100A4 S100A6 SECTM1 SOCS3 SRGN ST3GAL2 TIMP1 TIMP2 TK2 TMT1A TNFRSF1B TNS3 TP53I11 TYMP ZFP36 ZYX
Column: 10020_2025_1148_MOESM6_ESM.xlsx-Table_S1-Unnamed_1

Paper: PMC11900654 (part 3 of 3)
